Paper: PMC7016788
Source: Rummagene, which extracts columns of genes from supplementary tables. Genes are given as human symbols even where the study used another organism, and not in the table's order.

Column: cells-09-00135.nxml--Channel
Caption: Table 1 and **Table 2**  PTMs of different members of TRPC as reported by high throughput studiesTRPC1TRPC3TRPC4TRPC6TRPC7
Genes (5): TRPC1, TRPC3, TRPC4, TRPC6, TRPC7
